Paper: PMC11722528
Source: Rummagene, which extracts columns of genes from supplementary tables. Genes are given as human symbols even where the study used another organism, and not in the table's order.

Column: media-1.pdf-4-Target
Genes (12): CD27, CD4, CD44, CD8A, FOXP3, GATA3, IL13, IL17A, IL4, PTPRC, TBX21, TNF
